Paper: PMC8728391
Gene lists read by software from the paper's tables and supplementary files (Rummagene). Names were converted to human gene symbols, whatever the organism studied; row order is not kept.

Column: 9652768.f4.docx-0-Table_S4_Prediction_of_target_genes_for_DEMs_1
Caption: Table S4: prediction of target genes for DEMs  Click here for additional data file
Genes (91): ABCA12, AHNAK, ANXA8, AQP3, ATP6V1C1, BICD2, BUB1, C1orf116, CA12, CD24, CDC6, CKS2, CLCA2, COBL, CRYBG2, CSTA, CTSG, CXADR, CXCL14, CYP26B1, DHRS1, DIO2, DNAJC12, DSC1, DSC2, DSC3, DSG1, DSG3, EFNA3, EHF, ELOVL4, EMP2, EREG, FABP5, FAM107A, FZD10, GATA3, GJA1, GPX2, GRHL2, HLA-DQB2, HOOK1, HSPH1, IL22RA1, INAVA, IPPK, IRF6, IVL, KCNK7, KIF1C, KLF4, KLF5, KLK10, KLK7, KRT1, KRT10, KRT23, KRT31, LAMA3, LAMC2, LRRC15, LY6G6C, LYPD3, MALL, MMD, MMP28, PAK6, PALMD, PFN2, PI3, PKP3, POF1B, POPDC3, POU2F3, PRSS8, RAPGEFL1, S100A2, SKAP2, SLC39A2, SLC6A14, SMPD3, SPINK5, SPINT1, SPRR1A, SPRR2B, TACSTD2, TGM2, TMEM45A, TUFT1, WNT4, ZNF185
